Paper: PMC12078598
Source: Rummagene, which extracts columns of genes from supplementary tables. Genes are given as human symbols even where the study used another organism, and not in the table's order.

Column: 42003_2025_8186_MOESM1_ESM.pdf-0-Name
Genes (5): GAPDH, MMP13, ATF1, ACAN, PPARG

Column: 42003_2025_8186_MOESM3_ESM.xlsx-Supplementary_Data_1-Supplementary_Data_1_Target_genes_of_miR-27b-3p_predicted_by_different_databases
Genes (1407): FBXW7, RGPD4, ZNF597, ATP6V1A, UGCG, SMAD9, PPFIA2, GNAQ, KHSRP, TMX1, PPP4R2, SMCR8, PDPN, NXT2, ADGRA3, C19orf81, STOX2, PLAG1, KCNK2, TRAPPC8, NAV2, NAA50, ZNF827, WDFY2, PTGER3, NFAT5, PPP4C, MED14, KLHL29, EIF2S2, UBR1, FAM184A, LIMK1, PTPRT, DUSP18, BTG2, NRARP, HMGCR, LZTS3, HYCC1, IGF1, PDXK, MKNK2, CYP1B1, CDC25B, FASN, LONRF2, PDE7B, CCDC71, PLCL2, ZMYM4, BBC3, PLPPR1, PEDS1-UBE2V1, GPD1L, GPAM, SYT1, SKOR1, CASD1, PCDH10, AMOTL2, EPHB2, KITLG, NPAS3, GOLGA6D, GPR174, ZFAND3, CA10, HYOU1, BMPR1A, GSPT2, KRAS, H2AZ1, TMEM91, MAL2, STMN2, RBPMS2, PAIP2, SHROOM2, LASP1, MICAL2, KPNA6, ADGRL2, GALNT1, B3GNT7, MYH10, SLC10A7, MSI2, ARID5B, G6PC3, YAP1, BCL2L13, ZBTB34, ZNF280C, MBOAT2, RNF139, CADM1, VGLL2, DCP1A, NBEAL1, CASC3, TCIM, RBM12B, THOC1, MARCHF5, AGFG1, PDE8B, NRP2, CEP135, EEPD1, DGKE, FSTL4, ST3GAL6, FGF1, ADAMTS10, RUNX1, KCNA7, KCTD16, NHLH2, PAPSS2, TRMT2A, NCOA3, NEURL4, ITGA2, CDC42BPB, SHISA6, BAK1, FOXO1, ZBTB3, GPR135, FBXL20, SFPQ, CTH, NR2F6, GAB1, NEXMIF, CSDC2, UBR5, FAM81A, ST3GAL2, FBXO48, SLC30A7, ARF6, TARDBP, SLC35F4, ZHX1, PARD6B, EDNRA, CNNM2, DKK2, PPM1H, CLPP, NRG1, ASAH1, MBTD1, RASSF5, TMEM9B, ERC2, RGPD5, ANKRD17, UBE2D1, ANKIB1, TET3, PDS5B, NLK, CHD2, ZFHX3, H3-3B, MVB12B, KDM3A, DTX4, CDK5R1, TMEM121B, FOXN3, RPS6KB1, CCDC85C, CELF1, TMEM233, TSPYL5, CDON, BLTP1, ARFGEF1, RCBTB1, ABCA12, SEC22A, BCLAF1, NRK, TET1, WNT3A, NRAS, ST6GALNAC3, ZBTB10, PRKCD, PRELID2, RSPO3, NCBP3, SLC24A2, RMI2, SLC7A11, E2F7, PATZ1, EFNB2, UBE2N, PCYOX1, SAMD10, DDI2, CHIC1, NPEPPS, INPP1, SH2D3C, DCUN1D5, ARIH1, GCNT2, THRB, FBLN5, TRIM23, FBRSL1, HMBOX1, EHD3, NOL4, NEO1, PKIB, OTX2, TMUB1, SEPTIN11, TMEM170B, CSRP2, KBTBD8, BNIP3L, OPHN1, MAP2K7, C14orf93, ADD1, AHSG, ENPEP, ATP1A2, ZNF106, RNF152, SAMD4A, SEC31B, DENND11, HIC2, PHLPP2, SSBP2, APBA2, TBP, GABRB1, SBF2, SLC22A23, ZNF385A, STYK1, KLF3, ATP8B2, ABL2, ANO6, PHB1, C2CD2, SLITRK3, VCF1, NMB, MAN2A2, STK10, AGGF1, MOSMO, FRMD6, SERP1, MAPKAPK3, RUNX1T1, SIX1, VPS26B, NTN1, DCP2, SV2A, RXRA, RNF111, SOX8, ITGA1, HORMAD2, TFAP2B, YPEL3, NAV1, PPP3R1, URGCP, UBE2K, SESN3, ALDH4A1, PAX6, CTDSP2, SLC39A13, COMMD3-BMI1, PRRC2C, SNX18, RGPD8, BRSK1, GIPC1, TLNRD1, SOCS6, GOLGA8A, FUBP1, NACC2, MSN, FBXO32, RSBN1L, AGO2, TRIM13, LAYN, UBN2, XIAP, RGL2, TGOLN2, YPEL2, CD2AP, DHX37, VASH2, KBTBD11, PSME3IP1, HBEGF, PLEKHH2, STAT1, PEDS1, STXBP6, IL10, TEAD1, LPAR6, CDS1, SHANK3, NR2C2, SRRM2, GSE1, LRP6, MIER2, KAT2B, NEMP2, GALNT5, RNGTT, BAZ2B, FAM222B, GLTP, SLC25A25, HNRNPF, SERTAD3, AK2, SLCO5A1, SLC35F1, GRIN2A, AK4, CASP8, BCL3, PHF13, RGS17, PCDH9, STK32B, HCN4, PGAP1, SLC35A3, SEPTIN4, GOSR2, ZRANB1, CNOT1, FCRL1, RGPD6, HIC1, EMCN, SLC16A13, FOXO3, ST8SIA4, BACE1, ABCB9, MYCBP2, MATN3, CBX5, UAP1, CCNC, VEGFB, ASB7, PLPP3, HAPLN1, HOXA13, MBD5, LSAMP, LRRC8B, MDN1, CACYBP, POM121C, STAG1, TSLP, JMJD1C, CBFA2T3, NRIP2, SHB, SFSWAP, INSM2, BMPR2, EIF5A2, ZNF800, SLC49A4, CACNB2, CPD, MATN1, NSD1, RAD54L2, FAM222A, SLC27A4, FOXN4, CAMK2D, SRGAP3, PIP5K1B, SHH, NPTXR, HTT, BZW1, ROR1, CAMK2A, HIPK2, ANKRD40, SREK1, MED12L, ONECUT2, G6PC2, CALD1, ATF2, MSL2, TBPL1, FCMR, RIOK3, FRMPD3, ATP10B, ERICH3, LGR4, GRIK3, ZMAT3, RASA2, RASAL2, TFPI, SORL1, NFIB, PCNX1, ZNRF2, RBBP5, CCNG1, NRXN1, ADAMTSL3, DPY19L3, ZIC5, PELI2, AGPAT3, BEND3, CHKA, KIAA0319L, GDF6, CCDC28B, PLK2, SORBS1, NFASC, ROBO1, ZNF385D, PTCHD4, GPD2, NKTR, ZNF704, CTCF, GFPT2, ADAP1, RARA, SNAP25, CHST1, EFNA2, NEK6, GRM5, MBNL2, RPS6KA5, ABHD13, SERBP1, DTNA, CDR2L, RCAN2, PDLIM2, MUC19, EML1, RIT1, FAM13A, TNPO1, ZC3H12B, ARID1B, NKAIN1, RNF146, CPNE2, SEMA7A, PDE3A, SLC35F3, KCNC2, ACVR1C, ZNF268, VAPB, CFDP1, E2F6, RIMS3, ZBTB39, DLGAP3, ZBTB37, MAP2K4, GOLGA6A, ASF1A, SNAI1, MARCHF6, ZNRD2, CLCN5, SREK1IP1, TRIP4, LANCL3, LPIN1, MAP1B, CERS6, HOXA5, HYCC2, RGPD3, MTA3, FAM78A, B4GALNT4, NEDD4, ZNF608, EGR3, CDK14, BCOR, OAF, USP42, RAB4A, PLEKHH1, SPTLC2, TGIF2, DAB2IP, PEG10, CAPN7, MYT1, FOSB, RASSF3, CYTH1, SOX7, AICDA, NEURL1B, LRATD2, DOCK11, DYRK3, EPOP, LSM12, PURA, ASIC1, SLC6A1, CECR2, RAPGEF2, MAPK8IP3, RAB33B, RALGPS1, CNTNAP2, ATPAF1, UQCC6, CCDC149, SERINC3, PRDM16, SMPD3, GRB2, SYDE1, MAP3K12, AP5M1, HUNK, SIK1, LHX8, MOSPD3, ZCCHC24, KIAA0513, APC, TOX, TSLIG3A, PAX9, FGF14, SLITRK1, PXN, ARF3, COLGALT2, SUB1, ANK3, LEP, BRWD3, GNB4, ZNF462, CRTC1, USF3, ANKFY1, ATP11C, ANK2, LIMK2, GABRP, RAP1B, AEBP2, UBE2NL, KCNMB4, RREB1, PNISR, OPA1, CCNJ, B3GAT2, KLF8, SYT2, INSR, FUT9, LETMD1, STIM2, PRKX, FZD4, PPARGC1B, TOMM40L, AFAP1, FNDC3A, NR6A1, DCAF7, UQCC1, TMSB10, PLPPR5, GNA13, SBK1, CXADR, SMAD5, LYPD3, GPATCH2L, SP1, SFXN2, UBE2F, MSL1, THAP2, CLCN3, AIDA, MDGA1, ENAH, LPIN2, TNRC18, NEUROD6, NFE2L2, SCN1A, WEE1, CCNY, MFSD2A, MAPK10, ZNF148, TRABD2B, SUMO2, FRS3, NETO1, SLC38A4, FLRT2, TOPBP1, CCNYL1, ZKSCAN2, SLC5A3, SRGAP2, SOS1, CDIP1, LIN28B, SFXN4, CRACDL, CAMK1D, ARB2A, C6orf120, CYSLTR2, SLC6A6, TMEM248, ACTA2, PPM1E, FBLN2, KMT5B, PIK3CA, ST14, MMP13, TBKBP1, HIVEP3, CPEB4, ZFP1, LYSMD3, BRSK2, FNDC4, SLC6A4, IFITM10, AGRN, BICC1, IRS1, GORASP1, HAS2, BAHD1, SP7, NAA15, ALG8, VSTM5, ARRDC4, BMP2K, TMEM25, MTSS2, SSH1, RTL10, PPIF, DEPDC1B, KCNJ1, COLQ, DYRK1A, EPB41L1, PRKG1, GK, CDC42EP3, PTGDR, SRSF9, VCAN, INPP5J, NECAP2, MYCBP, CSF1, NOVA1, YWHAQ, RNF141, PTPRJ, CDH6, SATB2, HEG1, TXLNG, CSRNP1, EDAR, PALM2AKAP2, SZRD1, CBFB, BLTP3A, CDH24, GTF2A1, KCNJ3, IKZF1, VEGFC, MN1, RYBP, MSI1, DGKG, AMD1, LHX4, TTC9, MITF, ANKRD12, PAN3, FOXP2, SP6, SLC27A1, ERMP1, INO80, IL6ST, GRAMD1C, MTMR4, FN1, CDH11, ELMO1, LONRF1, FAM217B, LPCAT1, NCALD, NRIP1, EPS8, SMCHD1, PSEN1, BEND7, RNF38, KDM7A, DNAAF9, ADGRG6, FBXO46, PDLIM4, CCNK, LDLR, SLC39A11, CHST2, RPP25, AMMECR1L, ZBTB20, PRMT8, ING5, RET, HMGB3, TOR1AIP1, PPIG, SLIT2, NLN, ITGA5, CYP39A1, KDM4B, AAK1, KLF7, RAB20, BMAL1, PPP6R3, APEX1, KCNA4, ERI3, TMEM266, ZFP36L1, ITGB8, FDX1, NEUROD4, SLC25A16, CCDC120, LARP4, GPRIN3, NRCAM, RETREG3, PAPPA, TMEM123, VANGL1, TNIK, TAPT1, PRPF19, CCDC92, LAPTM4B, DCX, SRPK2, JPH1, DLL4, UBE2W, ACVR1, MAP2K6, CDR2, GATAD2A, HSPD1, RELN, C1GALT1, ACVR2A, PRR3, RAP2B, N4BP1, C2CD4A, CAPN15, POU3F2, ATP2B1, HIP1, OSBPL10, NT5C1A, KCNK5, CMTM4, TMTC2, COL27A1, GALNT3, TRIM71, CKAP4, PTCHD1, ELL2, MOB1B, KLF12, CCNT1, NCOA7, STX16, UNKL, MFHAS1, TBR1, ZFP36L2, SPINDOC, NR2F2, SEC24A, KPNB1, POLR3G, ADORA2B, POGLUT1, SRL, VANGL2, PISD, SUZ12, RCOR3, GATC, ISL1, TGFBR3, PKNOX2, GCC2, CEP85L, PRKCB, FOXP4, GZF1, MTURN, SRSF1, ABHD5, ADGRD1, SESN2, NDUFS4, BCORL1, TAB3, SLC16A10, RALYL, PPME1, FRYL, ATF3, CDK8, AFF4, EN2, PCGF3, RPN1, AKIRIN1, ALDH1L2, ABHD10, EDRF1, WSB1, FAM120A, STK39, TMBIM6, P2RY2, ZNF783, SHISAL1, RAB11FIP2, RMND5A, SHE, PRR14L, NUDT13, KPNA5, PLEKHA2, EPC1, MMD, H3-5, METTL8, HNF4G, LDLRAD4, TNPO3, NAP1L5, EIF5, PDIA5, HOXC11, ADAMTSL1, FBXO10, STX6, SIX5, TRAF3, SEMA6D, XPO1, PSPC1, SMAD2, ATAD2B, KIRREL1, ARHGAP21, NF1, IPMK, CCN4, HAUS1, SCAI, A1CF, DYNLL2, QKI, GSPT1, WWC1, DIRAS1, TGFBR1, DNAJC27, IER3, ADAM19, DUSP16, GATA6, COL5A1, NECAP1, KATNBL1, CNN3, SNX12, TMEM167A, WDTC1, WDR37, WNT2B, TMED5, MICU3, GOLGA6C, YWHAB, ZNF516, CREBRF, WASHC4, SLC25A44, TMCC1, RFX3, BTG1, USP46, F3, EPB41L4A, CCM2, ACVR2B, FBXO45, ENDOU, TBC1D4, EYA1, EEIG1, STAB2, GOLGA6L10, UNC80, CNOT7, DIDO1, GNG12, SENP1, KMT2A, POU4F1, FKBP14, LRBA, COL11A2, PDGFRA, SPATA2, NXF1, ATRX, PITPNM2, RLIM, NR5A2, PIGA, RPGRIP1L, CLSTN2, NABP1, NCAM1, PAPPA2, NCS1, PDE10A, CSNK1G1, PANK1, WNK3, TAF5L, ATL3, ASB11, SLC9A7, RORA, CHD7, RNF207, TRERF1, IKZF5, FGD6, SDC2, RASGRF1, ARMC8, PDK4, PGM2L1, BBX, HOXC6, ORC6, USP51, FAM133B, ABHD17C, MYOCD, KCNA6, MMP16, PLA2G15, ANKS1A, EFHD2, OSBPL11, REPS1, UBE2V1, SGPP1, TRPV3, FIGN, TMEM33, LPL, ATXN10, RUFY3, TIMM10, MAP3K4, CAPRIN2, STK40, ACSBG1, CA7, CAB39, PER2, RNF182, SUCO, FLRT3, CREB1, PRKAA2, BMP3, KCNN3, ANTXR2, VAT1L, FEM1B, DGKH, SH3RF1, NHS, SYNRG, ACOT11, SLC1A2, APAF1, GOLGA1, HAT1, MDFI, MET, ERG, SURF4, GALNT7, GRSF1, SCN3B, HIVEP2, PITHD1, RAB3D, KCNJ6, PMF1-BGLAP, KRR1, STAC, PRKCH, EDEM3, DCUN1D4, PPARG, ARPP19, PLEKHA6, GABRB3, SAP30BP, CALM3, NGLY1, DNAJC13, ZBTB8B, NREP, SOCS4, POU2F3, PPP1CC, HOXB8, ARID2, GREM1, MEIS2, RIMS4, NEBL, WDR7, CABP1, YES1, CCNA2, SEPTIN8, ID4, RNF19B, CELF2, RAB39B, GOLGA6B, PPP1R12A, TGFBR2, CDK6, KLHL31, ABHD6, HOXA10, NFX1, CACNA1A, HLX, SGMS1, PDE6D, ECE1, CEP128, TAOK1, ITSN2, SERTAD2, PNRC2, SS18L1, SUSD6, NFIA, MARCHF7, MIER3, REPS2, TBX4, UBE2Q1, FAM193B, NUP43, UGT8, NCOA1, CD28, BRPF3, TRIM44, CDH5, PTGFRN, MIDN, ADAMTS5, PLXND1, NPTN, SLC16A7, CHERP, FZD3, SSX2IP, ALG9, EPAS1, STIMATE, RGS1, IGLON5, ARHGEF26, SMURF2, CAMK4, VWC2L, FAM168A, CEMIP, COBLL1, PAQR9, SPRING1, NCOA5, MAPK14, C11orf87, MARCKS, STRBP, WNK1, MAGI2, TNFAIP3, OTULIN, STRN, NRBF2, PDPK1, WBP1L, RAB11FIP1, PHF7, ADCY6, SEMA4F, USP31, SOWAHA, SHC4, CDHR2, UMAD1, ZEB2, HRK, WIPF2, ZNF395, DCAF12, DROSHA, GFPT1, NIPAL4, SIPA1L3, GRIN2D, GMPS, SGPL1, CACNG2, ARX, PRICKLE2, KIF3A, ATRN, SNN, SMIM17, EYA4, RS1, MEF2C, VAV2, ZBTB42, SMOC2, AQP11, SLC24A4, PDK1, ELAVL2, PDP2, APPBP2, RAD9B, DOT1L, METTL21A, PAK6, ICOS, ANK1, ST8SIA1, HGF, CDK18, RESF1, BMI1, FASTKD5, HMGCS1, SPTY2D1, PAQR7, CAPZA1, CBLB, ATP5MC3, TXN2, SPRY2, LCOR, B4GALT3, MAN2A1, LIN7C, SEMA6A, CA12, BLOC1S5, TM2D3, NCAM2, MEPCE, HECW2, UNC13C, PTGFR, TSC1, BEND4, LIFR, RELT, PLAGL2, KMT2C, GOLM1, KLHL4, DVL2, RC3H1, MED13, GATA2, GNS, DCPH1, RSF1, MARK1, KCMF1, PEAK1, KIF21B, LIN54, KSR1, SRP19, GOLGA6L4, GPR75, SH3BGRL2, MANEAL, LOX, HS2ST1, C1orf21, ELFN2, ITPKC, ASH2L, C1orf52, GLRA2, NUP153, HIPK3, MRPS14, PDZK1IP1, DCC, DIPK1A, CDYL, PTGR3, CIPC, ZNF618, ZFHX4, GJA9, CABLES2, SMIM14, LITAF, SNX11, IKZF2, PDE3B, LIN7A, RND3, PKIA, EPB41, SHC3, ADD3, USP49, MSTN, DUSP5, CAND1, TMEM170A, RALGAPA2, EHF, RAB14, FOXL1, EBF3, CACNA2D3, KIAA1549, TTC39B, SELENON, POGLUT3, SLC20A1, AP2B1, RPN2, THAP1, CDS2, RNF144A, TTC39A, TLK2, VWDE, VAV3, SPATA13, GSK3B, SETD7, AFF3, ARL4C, ZBTB18, TAB2, PAIP2B, PTRH2, PDHX, ABAT, IRF4, PSMA1, LBH, DAAM1, MARCHF1, GTF2I, GXYLT1, ZZZ3, SETD5, BEX3, JAZF1, RIPOR2, TBC1D8B, NFKBID, MAPT, PAQR3, ID3, ADCY3, JADE2, UBXN2A, TSC22D2, MDM4, GCA, PIGM, FBXO33, ITGA8, NR1D2, INO80D, SFRP1, PLAA, ACLY, GAREM1, KPNA3, SALL4, SEC62, NGFR, SOX11, ORC5, EBI3, SULT4A1, BHLHE41, BCL7A, PTPN9, ZNF579, GATA3, ABCA1, COL21A1, DMRT3, CPEB3, MAGI3

Column: 42003_2025_8186_MOESM3_ESM.xlsx-Supplementary_Data_1-Unnamed_1
Genes (1484): FOXO3, OSBPL10, DLL4, SHB, PRKCB, SLC7A11, SENP1, FAM184A, RUFY3, ISL1, RELN, EPC1, VAV2, TARDBP, ATG2A, N4BP2L1, AQP11, RAP1B, CAMK1D, CYP1B1, LONRF2, BCL7A, NFKBID, COPZ1, AGRN, SIPA1L3, ASAP1, LONP2, CAPRIN2, SEC24A, ELMOD1, RORA, SPTLC2, NRAS, BRWD1, EPB41L1, BMAL1, URGCP, POLR2F, YPEL1, RO60, SLC24A1, PAK6, UBR5, RSBN1L, KCNC2, PDLIM4, GALNT1, SYNRG, RPS6KB1, COLGALT2, ZDHHC17, PLEKHJ1, FBXO45, SMAD4, ZFP90, SESN2, ZNF100, SELENON, PCDH7, CHML, TGFBR1, ZBTB41, NR1D2, RYBP, FAM199X, MT1H, BAZ2B, VDAC3, HOOK1, AP1G1, ALCAM, SAP30BP, SLC25A16, SLC26A2, PAX9, DENND1B, CPPED1, GNG12, NEDD4, CCNJ, ZBTB20, UBE2F, ITIH6, SNX12, SYT1, PDZK1IP1, EHD3, EGLN1, NEO1, FCRL2, SLC25A44, DDX60L, KDM4B, SGMS1, SLC12A2, ITGA8, GOLT1B, GLRA2, WNK1, SPATA13, TMEM126B, LPAR6, CLDN3, IGF2BP3, HSPA1L, DYNLL2, APPBP2, HCN4, ADGRA3, PPM1K, MBTD1, SLC36A4, ZNF106, ST14, ZNF608, NECAP1, DMXL2, NFIB, ONECUT2, COL19A1, ARID2, EDNRB, POM121, ECE2, KCNA4, UAP1, PSEN1, ATP2B1, PTGDR, TMA7, SS18L1, PLK2, IFNAR1, TICRR, C16orf82, NAV2, SEMA6A, LAX1, PCLO, NKAPD1, TCIM, SHPK, LATS2, ENOX1, AOX1, SH2D3C, MED12L, GRIA4, RFC3, EPB41, CCNC, CCDC71, SLC18B1, ADD1, SHC4, LY6G5B, MYOCD, KCNJ3, NXT2, AKIRIN1, FBXW7, SNX18, GXYLT1, CSMD3, TXN2, CCDC82, ZNF80, SEMA6D, BEND4, ZFP82, HBEGF, FEM1B, FZD4, CLEC1A, CCNT1, CSMD1, ZNF746, MOSMO, ANKIB1, NUP210, LSM11, DPYD, ATP6V1A, ARHGAP12, FRMD6, CBFB, ZC3H12D, SUSD6, EFNA2, NECAB1, N4BP1, TATDN3, RBPMS2, ACVR1C, STOX1, FAM78A, RNF144A, VANGL2, MOSPD3, VPS26B, SLC5A3, THOC1, LRBA, HIC1, C5orf63, CLOCK, C2CD4A, RPGRIP1L, FRMD3, PRR27, TAB3, FSIP1, FRS3, NRXN1, EMCN, ASB7, PDE10A, SRL, CSNK1D, TGFBR3, GCSAM, PALM2AKAP2, SFSWAP, NFASC, PTGER2, EYA1, RNF8, LIN7A, SORL1, LIF, DHTKD1, ZNF502, PRKG1, MRPS25, NETO1, MLPH, AFAP1, CEPT1, DAAM1, PTAR1, UBE2G1, PLPP3, SARM1, PLCL2, HSBP1L1, ZNF148, UBA5, ZBTB34, SLC5A7, ERO1B, RREB1, RALGAPA2, DCX, PRR9, PRMT8, SEH1L, BCAN, ASPH, KLHL4, BRPF3, HYOU1, WNK3, NOLC1, PGBD5, PRDM16, ATP13A3, ZNF510, ADORA2B, NR2F2, CDIP1, ARHGAP32, PRICKLE2, RAP2B, AGBL3, MET, ZNF329, APOO, DGKG, MIER3, TTC39C, PLPP6, STRBP, NCOA3, KBTBD8, RASSF8, B4GALNT4, GRIN2A, PIK3CA, SNAP25, ASIC1, FHIP2A, CCDC175, PDK4, CTCF, CIAO1, CHST2, SH3RF1, SOX7, CRB1, NEURL4, CORIN, PLD6, FCHSD2, NCAM1, TFAP2B, RAB14, STK10, PSRC1, ZSCAN26, PLAG1, CRTC1, NMB, NOVA1, EDRF1, PANK1, CHERP, SERBP1, ABHD17C, ARMC8, WNK2, ITGA2, VAPB, MKNK2, JPH1, GREM1, SLC35F4, ZNF609, GRM5, PRDM11, LGALS8, PDE1A, RCAN1, MINPP1, PKN2, TAOK1, DUSP5, HLA-DRA, ZBTB18, RXRA, UBN2, ZFP36, KMT5B, COX6C, VANGL1, SLC16A10, CDK6, DENND11, ADGRG6, ROR1, DKK2, SLC35F1, MAP1B, SLC46A3, HOXA13, TFPI, CDYL, SH3BGRL2, RNF180, KCTD21, ABCA12, ARL2BP, EIF2S2, GSPT2, USP42, NPEPPS, GATA6, RNF6, SLC6A1, SLC6A17, SRRM2, VEGFC, KCNN3, CSF1, SOX11, NEUROD6, CPEB3, WEE1, NCKAP5, PSMA1, CUBN, ZNF577, SLC16A12, CALU, FRYL, TRERF1, ZNF385A, BCL3, YWHAB, PHF24, PRPSAP2, URB1, FNBP1, KIF3A, TOR2A, STYK1, COL11A2, STAG1, LRRC27, LHX3, DEPDC4, ZNF831, OTX2, NEURL1B, TRIM50, ZMAT3, EHF, FOSB, RAD51B, KCMF1, ZBTB44, NPTXR, KITLG, SV2C, FOXO1, ZNF705D, NCBP3, JMY, SCN2A, TMEM41B, PLEKHM3, GCC2, ATXN3, GLYATL1, TCEA1, RNF19B, SPATA16, STAB2, MAP3K14, KMT5A, NTN1, MKLN1, PIGA, ZBTB39, LPIN2, PF4V1, C19orf25, KPNB1, PATZ1, PRR11, CNN3, SLFN11, MICAL3, TMEM170A, CDS2, PTGFR, ST20-MTHFS, LITAF, HDHD2, LARP4, NSG1, POGLUT1, RNF139, NXPH1, KCTD14, SUMO2, KHSRP, CCDC85A, GAREM1, HAPLN1, ABCA1, VPS53, TRAPPC8, SREK1, DPP10, EML1, USP31, UNKL, HEATR5A, PLXND1, PITPNM2, TDP1, ASH2L, HOXA10, ADAMTSL3, ARRDC4, ZFP36L2, POU2F3, ATAD2B, TXLNG, INA, EDIL3, MTURN, GRIA3, ST3GAL6, PDE3B, TMEM248, CBX1, ERICH3, GOLGA1, LZTS3, HIPK2, CLCN5, ARFGEF1, INIP, GPR180, LMOD1, TAPT1, TMEM50A, MPP7, TSLIG3A, EPHA4, TMEM91, PIKFYVE, YAP1, TCEANC2, SLIT2, EI24, SDC2, CERS6, CA10, FAM222B, TMSB10, CPNE8, COL21A1, ARL4C, ABCB9, ENOX2, GSE1, MGAT4A, WIPF2, PDHX, GRSF1, NSD1, GTF2I, MTSS2, SRP19, ZNF568, KDM4C, ARID5B, PEAK1, GCA, FAM169A, NHLH2, PDPN, SH3GL3, E2F6, ANKS1A, MOCS3, NEMP1, DEPDC1B, SHISAL1, NF1, C6orf120, PCDH9, ARF3, BMPR1A, STXBP5, SPRY4, CD2AP, TNRC18, MAP3K4, RGS6, SGPP1, SUSD5, TMTC4, C2CD2, ZNF614, IL6ST, AIDA, PIK3R1, ASPNAT, CCNG1, ZC3H6, ZNF124, HIP1, BRWD3, GZF1, CCBE1, GRAMD1B, ENPP5, ABAT, APBA2, SERTAD3, BAG2, RFX3, FGF7, GATA2, KDM7A, SIK1, PKNOX2, PEDS1-UBE2V1, ATP11C, RPS6KA5, MEPCE, TMUB1, POM121C, SMAD5, FBXO30, UFL1, EEIG1, VMA12, CSNK1G1, PTPRJ, CAPZA1, ZNF350, MSN, PCNX1, BMI1, NLK, EFNB2, ZNF230, KCNJ16, DNAJC13, SMAD9, MTX3, WBP1L, KRTAP13-2, ADAM12, SLC30A7, NEMP2, DIPK1A, DCHS2, CD44, USP46, UBFD1, IKZF1, PAQR5, KPNA3, APOOL, KRAS, ABITRAM, PGAP1, TSC1, ARNT2, ODF2, KAT2B, RAPGEF6, RPN2, ABHD17B, GAB1, ZBTB25, LMLN, MAIP1, THRB, STX16, CNR1, FAM222A, SFXN2, TRAF3, CDC25B, RAD1, ABTB3, ZNF619, ZNF140, HEG1, AKIRIN2, ATP1A2, ABHD5, GYS1, MATN3, CDC14A, CBLB, SCAMP1, ICOS, PDE8B, INPP1, ZCCHC24, SCAF11, ANKRD17, JMJD1C, UBE2V1, WDR35, PVR, MICAL2, ARX, PDPK1, NRBF2, TTC39A, VSIG10, KIAA0319L, TMEM121B, IRS1, SSRP1, MAP2K7, NPTN, FASTKD5, PAIP2, TET1, CDC42BPB, OTULIN, DNAJB9, PLEKHA2, MAGEC1, NDST3, DYRK1A, ZNF346, PARPBP, SNX30, PPP6C, EIF5, OGFRL1, COLEC10, RCBTB1, FBXO33, AMD1, RGPD8, RCOR3, GOLM1, ATP5MC3, HOXC6, IPMK, PPM1E, SLX4IP, CD28, CASP2, FAM193B, XPO1, LOX, MRTFB, SMAD1, SYS1, PAPSS2, RGPD6, RIPOR2, KCNQ3, TMEM68, LDLRAD4, USP51, AFF4, C9orf72, AGFG1, STIM2, BLTP3A, SCN1A, CXADR, PTGER4, ZNF470, CAB39, MBOAT2, SCAI, MACC1, DCP2, PLEKHH1, CHD2, SLC9B1, SSTR1, GIGYF2, SH3TC2, PDE3A, NR5A2, RNF38, RAB3C, ASAH1, ARHGAP5, LSM12, SATB2, PPIL6, SV2B, LIPT2, ABCD3, YWHAQ, CLSTN2, CABP1, ERCC8, EFHD2, RBBP5, BRSK2, RBM3, PLEKHA5, PF4, CDH5, CNTNAP4, F3, SLFN5, SEC62, UMAD1, ACLY, HGF, CTH, CHST1, E2F7, LRP6, NCOA7, HOXB8, RAP2A, ITCH, SYNPO2, GTF2A1, KCNK2, MR1, DNAJC12, PHLPP2, FOXA3, NEK6, PRTG, ENPEP, SYNJ1, ADD3, CIPC, BTG1, ADRA1A, GNB4, SFRP1, ST6GALNAC3, DNAJC5B, ZNF800, FOXP4, CEP135, ZMYND11, GLRX, KCNK5, RGPD3, ADAM22, PRLR, NUS1, PTGER3, SUCO, KCNJ1, FLRT3, GOLGA6C, SMPD3, SLC17A6, B3GNT7, TMEM9B, DTNA, CALD1, HCRTR1, CALCRL, NRIP1, STIMATE, BICC1, SNX10, EBF3, ZNF75A, NEBL, REPS1, EGFR, PGR, MAPK14, NR2F6, ZNF708, TOM1L1, ID4, GATA3, LPCAT1, MAPK8IP3, MYSM1, RAPH1, C1QL4, ADCY6, BNIP3, PTCHD1, MMD, NDUFS4, QKI, CAPN15, ZNF81, GSPT1, CECR2, HNF4G, TNPO1, CHMP2B, FCMR, GFPT2, STARD7, LCN8, RAD54L2, NRARP, MNDA, RASEF, PRR16, PSPC1, RUBCNL, EDEM3, TFPI2, PRR3, GPATCH11, TBX5, ZNF268, IFITM10, SLC4A8, KLHDC3, CCNT2, ARL6IP1, POP1, RIMS4, DCC, SBF2, EDNRA, GSK3B, PRR14L, RS1, TUSC3, FUBP3, MSTN, C1orf52, FMN1, PLCH1, KLF3, SEMA4C, SRSF1, GRK6, RIT1, CABLES2, LHX8, EEF1AKMT4-ECE2, AK6, PTPRT, VAT1L, FAM133B, NFIL3, SSBP2, PKIA, USP21, ARSJ, MAP2K4, HIPK3, CCN4, ANK3, DIS3, TERB2, PARD6B, CDH11, IKZF2, PAIP2B, DMRT3, PCDH10, CLCN3, ERG, BRSK1, NHS, SCN9A, ALG8, CDS1, HINT3, MDM4, TLNRD1, YPEL2, ELAVL2, NR2C2, CBFA2T3, RFXAP, CEP85L, UGCG, LSAMP, DDX5, LRATD2, UBE2N, WDR37, SUB1, DCAF7, ARHGAP21, ELFN2, RC3H1, MSI2, ATF3, FGL2, VGF, CEP57L1, SRGAP2, SMIM17, COMMD3-BMI1, GABRR2, KCTD8, DPY19L3, BLTP1, CHL1, MAB21L4, GALNT7, ZEB2, HSPH1, GATC, DAZAP2, CSRP2, DCAF12, UBE2D1, LHFPL6, PM20D1, MTHFS, RHOT1, RMND5A, CNTNAP2, ADGRL2, TRABD2B, TLCD4, SETD5, TNNT3, SLC39A11, PPM1B, DBF4B, CAVIN2, HYCC1, STXBP6, PEG10, DOT1L, CCM2, NCALD, ZFP36L1, GATAD2A, ZHX1, USP49, EIF5A2, RTKN2, STMN2, AKR7A2, SMARCA1, ARL13B, OLFM3, NTRK2, ASB3, LCOR, EPHB2, LIN28B, TMEM184A, HOXA5, GRIN3A, RAB11FIP1, RNGTT, ARHGEF9, PPP4R2, EPS15, PLAAT5, RUNX1, CNOT1, GRB2, CCNK, AKAP7, BBC3, BMP3, ATP6V1G2, ING5, FBXO46, NFIA, PNPLA7, GLTP, RIGI, EEPD1, SLC9A4, VPS37B, EPB41L4A, UNC80, ZIC5, ZNF579, HYDIN, PHB1, MTMR4, AMPD3, UBE2W, SESN1, STX11, ABHD6, B4GALT3, ZMYM4, ALG10, ITGB8, TBC1D4, PLPPR1, FBLN5, IGLON5, CCR9, TEAD1, ITSN2, LBR, TPR, ADAMTS5, CHKA, ARHGEF26, CMKLR1, VCF1, SPICE1, NREP, CCDC149, LPIN1, OGA, HORMAD2, TRAF3IP3, HS2ST1, KCNA1, YPEL3, MAGI3, HSDL1, ERC2, SLC13A3, SFXN4, DDAH1, UGT8, ID2, BEST1, MVB12B, ELL2, ASB11, RCL1, ADORA1, RETREG3, MIGA2, RNF141, NRK, FNDC3A, WSB1, KIAA1549, TMEM25, KLHL29, AK4, GFPT1, VPS13A, MSL1, NPAS3, EN2, INSR, VAV3, GNA13, RAB3IP, CNTN1, NGFR, RAPGEF2, SEC22C, DAP3, ADAMTS10, LY75-CD302, OAF, COA7, AP3D1, NSA2, ULBP3, CNOT7, LYSMD3, SNRNP27, ABL2, CACNA1A, FAM217B, CREB1, EYA4, NUP153, TNRC6B, RAD9B, CACNG2, RALYL, GOSR2, MED13L, RARA, SHE, FCRL1, TNIK, CREB3L2, PTAFR, ZNF678, BEND3, PDE7B, SOX8, GCH1, GALNT3, CCNY, MAP7D3, MXI1, UNC13C, SP6, ENAH, ITPKC, KCNA6, LRRC8B, SEMA7A, C14orf93, SGIP1, TRIM2, MYH10, SIX1, CRACDL, FGD6, SLITRK1, RGL2, JDP2, GEM, KLF12, ACTA2, ANKRD36B, ATF2, GTF3C4, MYT1, PDIA5, AARD, GABRP, ABCB5, MRS2, SEC22A, WDR43, ENTREP3, FBXO34, SMOC2, TMBIM6, RGS8, CADM1, DYNC2LI1, EDAR, NR6A1, MFSD6, SOWAHA, SLC22A23, CLEC12A, INSM2, PRKAA2, TSC22D2, SLC6A6, COL27A1, CAMTA1, TSPYL1, SPTY2D1, GLP1R, ACACA, FBXO10, SNN, EXOSC1, AGO2, BBS7, RSAD2, MICU3, CFAP126, MMS22L, SCAMP3, FAM76B, POU3F2, SALL3, CAP2, ADAM19, HMBOX1, TBC1D8B, RGS17, CNTLN, SLC25A25, ALKAL1, HMGCS1, SMIM10L1, NKAIN1, GCNT2, LIFR, GRAMD1C, GPATCH2L, CEMIP, IRF4, STK39, CTU1, ADAMTS6, CREBRF, ZNF783, MATCAP2, HDX, RCAN2, ZNF705A, TXNRD3, PTCH1, ZBTB10, CRISP2, ARHGEF7, LONRF1, DNAAF9, SLC49A4, LIMK2, STMN1, BEX3, CSDC2, CACNA2D3, SIN3A, STAC, TTC39B, GABRB3, LYPD3, TBC1D7-LOC100130357, SLC1A2, SLC46A1, SZRD1, RGPD4, MAP3K9, ZNF84, SAMD10, SOS1, B9D1, RSPO3, INPP4A, GPAM, DPY19L4, SLC9A7, TRIM23, HMGN1, ZNF780B, DOK6, USF3, TRPV3, SPATA2, FECH, SLC35A3, PRKX, FAM171A1, MRPS14, NRCAM, ZFAND3, CDR2, CLK2, TAF5L, KMT2C, SLC7A2, ADAMTSL1, GNL3L, MFSD2A, CMTM4, ARB2A, CCDC92, CHD7, MAN2A1, HIVEP3, PHF13, PELI1, PPARA, MED13, ANK1, ALDH5A1, COLQ, INPP5J, MMGT1, TLK2, CKAP4, ENDOU, SLC27A4, LIMK1, STX5, PNKD, C1orf21, GNPNAT1, PPARG, BTG2, ZEB1, MDFI, PLD1, ZBTB42, CA7, DNA2, GRIN2D, CDK18, EFNA5, ZNF426, GALNT12, IKZF5, TGOLN2, BNIP2, MITF, CELF2, SSH1, INO80D, NR3C1, SEMA4D, ZFX, PTHLH, ZBED11, PTPN9, C11orf58, UNC5D, HSPD1, DEFB134, CCNYL1, NRP2, IQCH, WDCP, MARK1, MMP16, AMOTL1, CDC42EP3, HLA-DOA, HIVEP2, PPIF, ANKRD40, FBLN2, USP25, FBXO36, PAQR9, FOXP2, SLC35F3, ERI3, SLCO5A1, TCAIM, VIP, ARHGEF38, RASSF3, BOD1L1, MFHAS1, MED14, KLHL31, GPT2, TET3, MIER2, HERC3, NDUFC2-KCTD14, RBMXL1, HMGCR, GNS, PPP1CC, FAM177B, ARL4D, ZNF334, ANKRD18A, FN1, COG7, KDM3A, CDK8, TBR1, PAPPA, GPD2, NCOA1, HNRNPF, PLAGL2, STOX2, MCPH1, BCOR, KLF2, PDS5B, NFE2L2, BEND7, GPR6, CDK14, TMCC1, NCOA5, MAL2, DLGAP3, PRKCH, ARHGEF37, TMEM170B, RPN1, SERP1, DNAJC27, AEBP2, PIP5K1B, CALM3, ZNF286A, HOXC11, PPARGC1B, GDF6, AGPS, AGGF1, ANTXR2, TENT4A, DCUN1D4, MAP3K12, HSD17B12, CCDC28B, SHANK3, JMJD8, VASH2, CASC3, ANKRD36C, KCTD4, RGPD5, CLN8, ZNF189, PNISR, DCP1A, AGPAT3, SLC24A4, ACTR8, MTCL2, CSRNP1, MAGEF1, MDN1, PELI2, RNF182, COL5A1, MED28, TRPM3, GORASP1, TRIL, TMPRSS7, NABP1, NXF1, TMED5, NIPAL4, PGM2L1, EPS8, PDGFRA, MS4A7, PAXBP1, ZFHX3, UTP23, ZFP1, ALG9, MT1G, SPRY2, ITGA5, WNT3A, CD302, RRP12, SPIDR, NME9, ZNF431, CAND1, CYP39A1, GRP, ACVR2A

Column: 42003_2025_8186_MOESM3_ESM.xlsx-Supplementary_Data_1-Unnamed_2
Genes (51): PPARG, HMGB3, NR2F2, SHC1, FZD7, PINK1, CREB1, NOTCH1, EDNRA, THBS1, TGFBR1, FOXJ3, CDH5, PAX7, PAX3, VDR, MMP13, PLK2, NR5A2, SEMA6A, CDH11, RUNX1, ROR1, CYP1B1, TRAPPC2B, THBS2, CRISP2, CCNA2, MFF, CCNT1, WEE1, SMAD2, CX3CL1, LDLR, KHSRP, PHB1, DPYD, OSBPL6, ABCA1, MET, ST14, FOXO1, RET, VEGFC, ADORA2B, EGFR, EYA4, CYP3A4, PSAP, CCNG1, HIP1R

Column: 42003_2025_8186_MOESM3_ESM.xlsx-Supplementary_Data_1-Unnamed_3
Genes (203): CCNJ, ARRDC4, KITLG, MEIS2, SGPP1, MARCKS, RBPMS2, PLXND1, FRYL, GRB2, NPTN, ATAD2B, GFPT2, NRXN1, DNAJC13, PPARG, RNF144A, GXYLT1, PKIA, CSF1, NFKBID, MAP2K4, NEK6, VANGL1, FGD6, RO60, ALG9, SUCO, RMND5A, FAM78A, LONRF1, CCNG1, NEDD4, GATA3, STIM2, TMUB1, NEURL4, SLC39A11, PLK2, ZHX1, STRBP, AFF4, RPN1, LBH, GLTP, PNKD, AKIRIN1, CALM3, EDEM3, SFRP1, PDGFRA, FLRT3, TRAPPC8, ITGA2, PEDS1-UBE2V1, PLPP3, TCIM, HMGCS1, PAPPA, FOXP2, PARD6B, STIMATE, MBTD1, BCL3, FBXO33, PNISR, C6orf120, NRP2, SPTY2D1, CPEB3, RNF139, GRIN2D, HBEGF, AGRN, PDE3A, PDE7B, MAGI3, FRMD6, RPS6KB1, TMEM170B, GNS, TBR1, LIMK1, RUNX1, GPAM, PDIA5, MKNK2, UNKL, BTG2, KHSRP, TLNRD1, MMD, FAM193B, CREB1, CALD1, WEE1, JMJD1C, PRKX, ZBTB18, PLEKHH1, CCNK, NABP1, SEMA6A, NAV2, TXN2, EYA4, SEC24A, PDS5B, SLC7A11, ZFHX3, FAM222A, NOVA1, TLK2, NR5A2, PHLPP2, CSRNP1, ADORA2B, VAV3, FOSB, PHB1, BRPF3, BLTP1, DCUN1D4, KLF3, WSB1, BEX3, AFAP1, TMBIM6, HOXC6, EPB41, KDM3A, ZBTB34, SNAP25, SOCS6, NR2F6, SZRD1, FBXW7, AGPAT3, KPNA3, CDH11, SLC6A6, UBE2V1, NLK, SLC35F1, CBFB, GALNT3, PURA, GSPT1, HEG1, PDHX, ATP2B1, ABHD6, ZNF800, PAX9, NECAP1, RCAN2, FOXP4, CPEB4, TNPO1, IRF4, CNOT7, ST6GALNAC3, NAA50, SOWAHA, MED14, DUSP5, PANK1, EML1, CDS1, LIFR, ORC5, USF3, GALNT5, TSC1, TRIM23, NCOA7, PDPK1, HNRNPF, MAN2A1, CREBRF, HOXB8, QKI, C1orf52, SPRY2, RNF111, RNF141, CAPZA1, STK39, RAPGEF2, B4GALT3, KMT2C, GALNT7, DNAAF9, EN2, TSC22D2, ZFP36L1, NXT2, ABHD17C, EDRF1, SPATA2, PLCL2, RNF38, MIER3

Column: 42003_2025_8186_MOESM3_ESM.xlsx-Supplementary_Data_2-Supplementary_Data_2_Predicted_transcription_factors
Genes (141): GATA1, PHF8, CTCF, RARA, ING2, NCOA1, ZEB1, ZNF143, RELA, KDM2B, MED1, MITF, MXI1, KLF5, NRF1, TBL1XR1, FLI1, GATA3, RUNX2, FOXA1, ELF1, MAX, HIRA, RCOR1, CHD8, TCF4, DAXX, TEAD4, RFX5, YAP1, GTF2I, KDM4A, USF1, DNMT1, ATF2, E2F7, RBBP5, TCF3, EP300, RUNX3, NR3C1, FOS, BHLHE40, HIF1A, HDAC1, MAFF, NR2F1, FOSL2, TAF1, KMT2D, SIN3A, CNOT3, KDM4C, BRPF3, EGR1, MBD3, RBPJ, TAF3, SUPT5H, SNAI2, BRD3, HCFC1, CREB1, E2F6, WWTR1, REST, AR, SFPQ, USF2, JUND, ZFP42, TCF7L2, NFYA, SP1, HEY1, KLF1, NOTCH1, HOXC9, FOXA2, MYC, CXXC1, LARP7, BCL6, KMT2A, TP53, TRIM28, ING5, STAT3, BMAL1, KLF11, KDM5B, BRD4, MEN1, MYCN, ATF3, STAG1, SUMO2, ESR1, CDK9, BRCA1, TBP, GATA4, RUNX1, GABPA, TAL1, SRF, E2F1, SPI1, E2F3, PML, ESR2, MAFK, RAD21, SOX2, ETS1, NR2F2, CBX3, NR1H3, TFAP2C, TET2, NFKB1, HMGN3, BCOR, KDM1A, ATF1, MYB, WDR5, NELFE, CHD2, YY1, NFE2, IRF1, HOXA4, LMTK3, NR1H2, E2F4, STAT1, NFYC, JUN, ERG, TFAP2A

Column: 42003_2025_8186_MOESM3_ESM.xlsx-Fig_4-Unnamed_1
Genes (7): NR5A2, PPARG, CCNG1, RUNX1, WEE1, CREB1, PLK2

Column: 42003_2025_8186_MOESM3_ESM.xlsx-Fig_7-Unnamed_0
Genes (6): ACAN, ATF1, NFYC, RUNX2, TCF7L2, NELFE
